Paper: PMC9848479
Gene lists read by software from the paper's tables and supplementary files (Rummagene). Names were converted to human gene symbols, whatever the organism studied; row order is not kept.

Column: sciadv.add2913.nxml--Antibody
Caption: ETXs and slides with ESCs were placed in primary antibody dilutions in blocking solution (**Table 1**)  Antibodies usedCDX2ELF5FOXA2GATA6GATA4POU5F1OTX2TBR2POU3F1BLIMP1/PRDM1SCL/TAL1T/BRACHYURYRat Alexa Fluor 488Mouse Alexa Fluor 633Rabbit Alexa Fluor 488Goat Alexa Fluor 555
Genes (9): FOXA2, GATA4, GATA6, POU3F1, OTX2, EOMES, ELF5, CDX2, POU5F1
